Source: Rummagene, which extracts columns of genes from supplementary tables. Genes are given as human symbols even where the study used another organism, and not in the table's order.

Genes (10): MC1R, OCA2, PRDM15, EIF6, HERC2, NPLOC4, TTC3, FANCA, IRF4, BNC2
Column: pone.0201750.s001.docx-0-MAPPED_GENE
Caption: test. The complete list of 17 SNPs obtained from the literature is detailed in **S1 Table**  List of 17SNPs selected and the genomic region and gene they belong to, according to the risk allele identified in the literature.(DOCX)  Click here for additional data file

Paper: PMC6091948
